Paper: PMC8517541
Gene lists read by software from the paper's tables and supplementary files (Rummagene). Names were converted to human gene symbols, whatever the organism studied; row order is not kept.

Column: main.nxml--Formulations
Caption: constituted the dependent variables (Table S1, Supplementary material). The design presented 15 experimental runs (**Table 1**)  Box–Behnken design with experimental and predicted values of PDI, D[3,2] and D[4,3]F1F2F3F4F5F6F7F8F9F10F11F12F13F14F15NE-Opt
Genes (10): F8, F12, F9, F11, F5, F7, F3, F2, F10, ATP5PF
